Paper: PMC3938749
Source: Rummagene, which extracts columns of genes from supplementary tables. Genes are given as human symbols even where the study used another organism, and not in the table's order.

Column: pone.0090482.s008.xls-Sheet1-Unnamed_0
Caption: **Table S2**  List of female genes and their fold-changes for each comparison. (REL.: relapse vs remission; REM.: remission vs controls; cDNA: unkown cDNA; mtRNA: mitocondrial RNA; ncRNA: non-coding RNA; rRNA: ribosomal RNA; 1C7orf40/SNORA9; 2RPSA/SNORA62; 3USP18/USP41).(XLS)  Click here for additional data file
Genes (67): ISG15, HERC5, MS4A3, OLFM4, IFITM3, CMPK2, CEACAM8, RTP4, DEFA4, IL1RN, EGR1, OAS2, PMAIP1, RIGI, IFI6, IFIT2, B3GNT5, MT2A, CEACAM1, IFIH1, SIGLEC1, IFIT5, CCR1, OAS3, RNASE3, MSR1, EPSTI1, CD274, MPO, C3AR1, SERPING1, USP4, EIF2AK2, OASL, EGR3, TMEM176A, PLSCR1, IFI35, DDX60, IFIT3, TNFAIP6, TCN1, ANKRD22, HERC6, MX1, EGR2, AREG, FPR3, BPI, USP18, RPSA2, MS4A4A, SPATS2L, LY6E, GRN, IFI44, CXCL10, LAMP3, MMP8, XAF1, ANXA3, CCL2, IFIT1, CD177, RSAD2, OAS1, IFI44L

Column: pone.0090482.s009.docx-0-FEMALE_COMPONENT_1
Caption: **Table S3**  List of genes of the 4 biggest modules of the coexpression network with the fold-changes of remission and relapse and the specificity assigned to each gene. (DOCX)  Click here for additional data file
Genes (48): EPSTI1, CEACAM1, USP18, SPATS2L, MSR1, IFIT5, CMPK2, CCR1, ANKRD22, EIF2AK2, DDX60, RIGI, FPR3, CXCL10, IFI44, OAS1, RSAD2, IFI35, PLSCR1, XAF1, CCL2, MX1, IFI44L, HERC6, C3AR1, CD274, TNFAIP6, IFITM3, IFI6, IFIT1, LY6E, IFIH1, MS4A4A, HERC5, OAS3, LAMP3, GRN, OAS2, SIGLEC1, OASL, SERPING1, IL1RN, IFIT3, IFIT2, IDO1, RTP4, MT2A, ISG15
